Paper: PMC13594238 (part 3 of 5)
Gene lists read by software from the paper's tables and supplementary files (Rummagene). Names were converted to human gene symbols, whatever the organism studied; row order is not kept.

Column: 41419_2026_9000_MOESM1_ESM.pdf-164-OR56A4
Genes (36): AP3B2, BRSK1, C7orf57, CD63, CLCN1, CLK1, COPS3, CPN2, DPEP2, EGR1, GOLGA8F, HSPB8, KIF11, KLHL21, LIPJ, MAB21L1, MAGEL2, MRM3, NBDY, OR51E1, OR52B2, OR52K1, PARP16, PNMA8A, POR, PRELID3A, PREP, RASA1, SAMD4B, SH2D2A, SPCS2, TIMM10B, TSHZ3, UBE2H, UGGT1, WWTR1

Column: 41419_2026_9000_MOESM1_ESM.pdf-165-MNT
Genes (36): AACS, AATF, ABCB4, C2CD4C, CCDC6, CERS1, EIF4B, EIF6, FOXR1, GDF15, GRINA, GTF2A1, GZF1, H3-4, H4C13, HIP1R, IRGQ, LIN37, MAP3K4, MYCN, OR10X1, PFDN1, PINLYP, PKN3, PLBD1, PLCH1, PLD4, PRAG1, SCNN1G, SLC38A9, STRC, STUM, TENM4, TUT4, XPA, ZNF331

Column: 41419_2026_9000_MOESM1_ESM.pdf-166-DHH
Genes (35): ALG13, ASCL5, AVEN, BIN2, BLTP3A, BTNL9, C11orf96, CCR6, CDK16, CLDN19, DGKH, ELF2, ESF1, FAM241B, GBP6, GPA33, HSD17B12, LRFN4, LRIF1, LYRM4, MPIG6B, NDUFC2, OR13C2, PRB3, PSMC6, RHBDF1, RPS10, SLC66A1, SMARCE1, SORCS1, ST6GALNAC3, TEX2, TLN1, UBTD2, VPS25

Column: 41419_2026_9000_MOESM1_ESM.pdf-167-SNX17
Genes (36): ACKR1, ACTL8, ARL11, ARL4A, BAG2, CA14, CCT5, CDKN2D, CNTNAP3C, COPG1, DCAF13, EN1, FCRL3, GIN1, JAGN1, KCNMB4, KCTD18, MASP1, MYLIP, NSMF, OR2A12, OR56A1, ORAI1, PARP9, PGK2, PGLYRP3, PRKACB, RFLNB, RHOC, SERPINB13, SKOR1, SMARCB1, TATDN2, TTC14, ZNF277, ZNF75A

Column: 41419_2026_9000_MOESM1_ESM.pdf-168-MARS1
Genes (34): ACP4, ARHGAP32, ARHGDIA, CCDC138, CCNI2, CENPQ, CEP192, CFHR2, CHRD, CLDN12, CSF2, DCAF17, EPB41L4B, GOLGA8H, H2BC26, HINT3, KCNA3, KRT73, LNX2, MTTP, MYBPC1, NEU4, PCDH18, PLAAT1, POU2F3, PTPRN, SERPINE1, SLC25A24, SLC4A5, STX3, TBX6, TDRD15, TOP1MT, TPM3

Column: 41419_2026_9000_MOESM1_ESM.pdf-169-HBS1L
Genes (36): ALOX12, AMBN, APOA5, CCDC166, CCDC190, CRCP, CRYBB1, CYB561D2, FCGR2B, FHL3, FTH1, HAGHL, HEATR6, IL18BP, JOSD2, LSMEM2, MACC1, MARCKS, MFSD11, MFSD2A, MIMS1, NEMP2, NUMA1, OGA, OPRD1, PASD1, PMEPA1, PPM1G, PPP1R11, SIX2, TERB2, TPST2, TTC28, ZBP1, ZFP42, ZNF736

Column: 41419_2026_9000_MOESM1_ESM.pdf-170-PPP2R2A
Genes (33): AGAP3, AKAP10, ARRDC4, CCNA2, CDH1, CLMN, CRTAP, DLGAP2, DYNC2H1, DYNLRB1, ENPEP, FNIP1, GAL3ST3, GLYATL3, HINT2, KANSL2, MFNG, MICALL2, MRPL28, MYO1B, NDUFC1, NLRP8, PODN, PODXL, RASL12, SLC22A2, SNCA, SPIN4, SRPX, TRIM40, TRIM5, VPS37D, ZNF672

Column: 41419_2026_9000_MOESM1_ESM.pdf-171-PNMA6E
Genes (36): ARID1B, ARL5B, C19orf84, CAPN3, CEP15, CEP95, CYBRD1, DLL1, ELAVL3, EPPK1, FAM229A, FBXW12, GDF6, GHRHR, GK3, GPR26, IL31, IYD, KLKB1, LRRC59, NCKAP5, OR51L1, PCDHB7, PLXNC1, PNP, PRPH2, PTGER2, RBM19, RFX6, RILP, RNF208, SIGLEC14, STK40, TDRD3, UQCRHL, ZFAT

Column: 41419_2026_9000_MOESM1_ESM.pdf-172-NPIPA5
Genes (36): AIF1, ANO8, APOBEC3C, AVPR1B, BLOC1S5, C2orf78, CARD19, CCDC74B, CD151, CIITA, CYP20A1, EMID1, FAM170A, FAM219B, FAM78A, FASN, FGFR2, GRN, HHEX, LAMP3, LANCL2, MEPCE, MLH3, OR10A4, PCNA, PEX26, PEX3, PPFIBP1, RINT1, RSRC2, SH3BGRL2, SNX25, TASP1, TMEM151B, ULK1, ZNF597

Column: 41419_2026_9000_MOESM1_ESM.pdf-173-SH2D4B
Genes (34): ADAM28, AKR7A3, ANKRD13A, ARMCX6, ASPN, ATP10A, BCO1, CASP9, CD58, CYP1A2, ELOVL7, EXO5, FAM167B, FPGS, FRA10AC1, GFRA3, HLA-DOB, KCNN3, KCNS1, LILRB2, MICU1, NCF2, NTM, OXCT2, PDK4, PLA2G2A, PLCL1, PRR18, RASGRF2, RFC5, ROGDI, SPEF2, TRIM38, WNK4

Column: 41419_2026_9000_MOESM1_ESM.pdf-174-MYPOP
Genes (36): ACTL7B, ADAMTS2, ATXN7, BORCS7, BTBD17, CCDC134, DAB2IP, EID2, EIF4E3, GSTP1, HAND1, HOXB7, INPP5J, KCNK15, KDM7A, KLRG2, KRT86, LONRF3, LRFN1, MANF, MIF, PPP2R5A, RELCH, RFTN2, RGS7, RORC, SELENBP1, SH2D7, SLC9D1, SUSD4, TCIM, TRDMT1, TRIM2, TTC39A, TUBA4A, ZNG1A

Column: 41419_2026_9000_MOESM1_ESM.pdf-175-TAF7
Genes (36): ANKRD34B, ANO10, APOD, BLVRB, C11orf68, CD226, CPT2, CTDSP2, EEF1E1, EFNB2, EHD2, EIF2S3, EVA1A, F5, GPATCH11, H3C8, HEMGN, HS3ST4, JAKMIP3, KBTBD3, MGRN1, MNX1, MPP3, P2RX1, PCDHAC2, POU5F1, RASGEF1C, RGS1, RGS7BP, RTCA, SLC39A13, SLC50A1, UXS1, VAX1, ZBTB4, ZNF606

Column: 41419_2026_9000_MOESM1_ESM.pdf-176-OGDH
Genes (36): ADGRG2, BCO2, C20orf173, C6orf163, DDC, DHX9, FGFBP1, GIMAP6, GNL3, ID4, ITIH6, LRRC8A, LURAP1L, MTBP, NDUFS6, NMT1, NNT, NXPE3, OLFM3, OMD, OR14A16, OR3A2, OXNAD1, PSENEN, PSMD4, PTOV1, RFXAP, SCNN1B, SLC13A2, SLC35D3, SNAI2, SNRPD2, SNRPE, STXBP3, ZNF622, ZP2

Column: 41419_2026_9000_MOESM1_ESM.pdf-177-HRH3
Genes (35): ALPK2, ARSI, ATP5PD, C8orf74, CACNG7, CCDC85B, CIB1, DUSP9, FOXN1, FSIP1, GGCT, GPX3, GUCA2B, H2AX, LGALS4, MRPL47, NDST4, NFAM1, NKIRAS1, OR51E2, PGS1, PLPP2, PTPRA, RBM11, RBPJL, RIGI, RPL36, SCHIP1, SIN3A, STARD13, TECPR2, TP53I13, UBE2D2, VTN, WNT10B

Column: 41419_2026_9000_MOESM1_ESM.pdf-178-GPR55
Genes (35): ACAT1, BTAF1, CAMKV, DEFB118, DKK1, EVA1C, FAM221A, FBXO46, GARS1, H2AC4, H6PD, HIVEP2, IL2, ITGA1, ITGB2, LAMTOR1, LGSN, LRFN3, NLRX1, PMPCB, PPIAL4H, RAB3IL1, SEPTIN12, SHANK3, SLC6A2, SMO, SPIDR, SPINK9, SYT13, TAOK2, TMEM63C, TSGA13, USHBP1, WDR38, WFIKKN2

Column: 41419_2026_9000_MOESM1_ESM.pdf-179-TEDDM1
Genes (36): ATF4, BAD, CABYR, CADPS, CEACAM1, CHRM3, DAW1, DIPK2B, DVL1, ELOVL2, ETV1, FBXO10, FBXO34, FOXF1, GUCY2F, H4C4, IER3IP1, IL12RB2, ISLR, KL, LRRC31, MIB1, NME8, PLGRKT, PNPLA5, PRC1, PRDM2, PWP2, RIPK3, RUNX3, SLC4A9, TAFA3, TMEM107, VWDE, ZNF207, ZNF77

Column: 41419_2026_9000_MOESM1_ESM.pdf-180-OR2Z1
Genes (35): ASB5, ATAD3B, CCDC80, DENND2A, DTNBP1, DUSP16, GARIN1B, GPR146, GTSF1L, KLRC4-KLRK1, KRTAP5-4, LZTFL1, MAP7D3, MED12, MIEF1, MIXL1, NDUFS1, NUP107, PALS1, PLXNA2, PPP2R5D, RECK, RNF146, RPH3AL, SFI1, SLC39A11, SRD5A2, STRIP2, STT3A, TAS2R39, TMEM270, TRABD2B, TYMP, UIMC1, ZNF813

Column: 41419_2026_9000_MOESM1_ESM.pdf-181-GK5
Genes (35): ALKAL1, ANXA2R, AP2B1, APBB3, BCLAF3, C9orf43, CCRL2, CFAP300, CLDN5, CLECL1, CNOT12, COL4A1, DDX54, DEFB124, DHCR24, E2F3, FGF6, FHL2, FXYD2, H2BC9, HIP1, IFI27L2, KIAA2012, KLHL22, MYADML2, NTRK2, OR13A1, OSBP2, PRR32, PYGB, SKIC3, SLC7A4, TIMM50, TM6SF2, TRIML2

Column: 41419_2026_9000_MOESM1_ESM.pdf-182-AP3M1
Genes (35): ACOT8, ACRBP, APTX, ASIC2, BTBD16, CDKN2AIP, COPA, DCAF5, DNAI7, FGD5, GPHB5, GSTM2, HSPB6, KCNC4, MAX, MRPS27, NKX2-4, NOC2L, PAK4, PDE8A, PRR36, SERGEF, SLC26A7, SLC35A5, SLITRK6, SMAD9, SRRM4, STAP1, TAF8, TBC1D1, TMEM120A, TMEM234, USP39, ZNF676, ZNRD2

Column: 41419_2026_9000_MOESM1_ESM.pdf-183-FP565260_6
Genes (36): CASP4, CDCA8, CDH5, CENPV, CIMIP2C, CLSTN3, DIDO1, EIF3B, FAT2, FBXO39, FBXO4, FBXO42, GAGE10, GHRL, GPRASP3, GRM3, GUCY1A2, IL2RG, IQGAP1, ITPR1, MAP3K15, MEF2A, MPST, NDNF, OR4D1, PPDPFL, PPP1R8, PREPL, RSPH6A, SGCE, SLA, SPACA5B, TSC1, TTBK2, VPS53, ZSCAN31

Column: 41419_2026_9000_MOESM1_ESM.pdf-184-ELMOD1
Genes (35): AIFM2, AJM1, ANGPTL2, AP3D1, ARHGAP20, ATP6V1B1, C11orf98, DHX37, DQX1, EIF4ENIF1, EPHX3, FAM228B, FHL5, GRAMD2B, GYPA, HAUS3, IL13RA1, LILRA6, LMNTD2, NT5C1A, OR2M2, PADI3, PERP, POLR2J, PRRT4, SIRT1, SLC25A39, ST8SIA3, TENT4A, TMEM134, TMEM179B, TNR, ZNF395, ZNF621, ZNF85

Column: 41419_2026_9000_MOESM1_ESM.pdf-185-PRXL2C
Genes (36): A4GNT, BST2, C1orf216, CD8B2, CFAP97D2, CHL1, CILP2, CKLF, CLTC, COL3A1, COX18, DEXI, GAP43, GATA5, GCNA, GK, LDLRAD4, LMO1, LRRC37A3, MDK, MT-ATP6, MYO1C, NUMBL, OR2H2, OR2M5, ORC5, PLA2G5, RRM1, SPEM3, SPMIP10, SURF2, TMEM132E, TMEM14C, WDR26, ZEB1, ZNF780A

Column: 41419_2026_9000_MOESM1_ESM.pdf-186-DNAJC5B
Genes (36): APBA1, APH1A, BICRAL, BNC1, CACNG3, CDK7, CNMD, CNOT10, CNTN3, COX8C, DNAJC7, DYNLT3, DYRK1A, EEF1A1, EIF2AK1, FBLN5, FBXO41, GOLGA8O, INTS2, IQCK, KNL1, LHX9, NISCH, NUDT5, OR13J1, PLS3, REV1, SLC25A38, SLC6A11, SPPL2B, SRP72, TECTB, TMEM192, VAV1, WFDC12, ZNF322

Column: 41419_2026_9000_MOESM1_ESM.pdf-187-CNTN2
Genes (36): ACO1, ACTR10, AK6, ARHGEF7, AZIN2, C10orf71, C1GALT1C1L, CA2, CIB2, DDB1, DNAJC13, DNTTIP2, GAS1, GLCCI1, MPEG1, NUDT2, PEX11G, PRXL2A, PTPA, PTPRJ, RAB3A, RNF14, RNF4, SACK1H, SCARA3, SFPQ, SHH, SHISA4, SLAMF6, SLC2A1, SLC7A5, SMIM10L2B, TNNI1, TRIM55, USP12, ZG16

Column: 41419_2026_9000_MOESM1_ESM.pdf-188-LYPD3
Genes (36): ATP6V0A2, CHCHD1, DDX39B, DLGAP1, DPPA2, EEA1, ENTPD2, EVL, FANCD2OS, FOXA2, GLS2, GM2A, IGSF21, IL36R, LGI3, LINGO3, LRRN4CL, MXD1, MYO18B, NPC2, OR56A3, PHACTR3, PLEKHG5, SDR9C7, SERBP1, SIGLEC9, SOX8, TAF5, TBC1D17, TC2N, TK1, TMEM215, TRIM58, ZBTB44, ZNF195, ZNF624

Column: 41419_2026_9000_MOESM1_ESM.pdf-189-RASGRF1
Genes (36): ABCF3, AHR, BHMT, CEACAM16, CHSY1, CLK4, COL28A1, DAP, ECHDC1, GLT8D1, GRAMD4, H4C8, HSPB7, KCNJ10, LEF1, LHFPL6, MAN2C1, MRPS17, MYO5A, NCAPH, OAF, PCDH9, PLCXD3, PRIMA1, S100A11, SLC36A4, SMARCAD1, SPATA4, SQOR, ST6GAL1, STK39, STOML3, STXBP5L, TMEM179, VIL1, WNT1

Column: 41419_2026_9000_MOESM1_ESM.pdf-190-TERB1
Genes (36): ADAMTS6, ANKZF1, AP1AR, CMTM2, CSH2, ECD, GGA2, GPHN, HEPHL1, HMGCR, HNRNPH3, IL13RA2, LPAR6, LRRC10B, MYC, NRAP, NUFIP2, POLR1C, PPP1R15B, PSME2, RNF144B, RSF1, RUNDC3A, SEMA3A, SKI, SLFNL1, STBD1, STH, STING1, TEX15, TRMT44, UBE2E1, UCN2, VWCE, ZFAND5, ZNF136

Column: 41419_2026_9000_MOESM1_ESM.pdf-191-PSG6
Genes (36): BARHL1, BIN3, BMP5, CAPSL, CBLL1, CD302, CDK20, CES3, CKS2, COPS8, FBXW11, GABRA3, GATA3, GMPR, KCNH5, KCTD16, KRT15, LAX1, MED14, MRPL39, MYCBP, MYH4, NXNL2, PDZK1, PNMT, RCC1, SLC68A1, STX5, TAF7L, TFPT, VRK3, ZC3H12B, ZDHHC9, ZEB2, ZNF20, ZSCAN2

Column: 41419_2026_9000_MOESM1_ESM.pdf-192-COL20A1
Genes (36): AK4, AKAP5, AMELX, ANKS1A, ATP6V1E1, BTC, CCNK, CD300LG, CDK8, CHST9, CPHXL, DNAH14, DUXB, FBLIM1, FOXD4L3, FOXK1, FOXS1, GNB4, H3C3, H4C2, IL33R, KIZ, LHB, MED22, OAZ3, OPA3, POLR3GL, PYY, RTF1, SEPTIN11, SLC4A2, TFDP1, TMPRSS15, VHL, WFIKKN1, ZDHHC11

Column: 41419_2026_9000_MOESM1_ESM.pdf-193-SBNO2
Genes (35): ADAMTS15, ATF2, C1orf52, C1orf74, C2orf68, CCDC73, CHDH, CLCA1, CYB561, DDX46, EEF1AKMT3, ENTPD6, ERLIN2, FAM240B, HHIPL1, KHDC1L, PLPPR4, PPM1J, PSEN1, QTMAN, RCN3, RNF183, SCN3B, SELENOW, STAB1, STRADB, SWT1, TAS2R40, TIGAR, TMEM171, TRIM4, TTC13, VAMP4, YTHDC1, ZZZ3

Column: 41419_2026_9000_MOESM1_ESM.pdf-194-ITPRIP
Genes (36): ARF4, ATAT1, ATP5MG, BBLN, CAPN15, CCDC88B, CRNKL1, CTDSPL, DMTN, ENTPD8, FAR1, IL23A, INPP5B, LIPI, LRRFIP2, MIA2, OR51B2, OR7C1, PICALM, PLAGL2, POLR2D, PRR30, PRSS48, PSMB9, PSMG2, RAD23A, RCN2, RSU1, SELENOV, SOX9, TAP1, TMEM102, TRIM39, UQCC4, UVSSA, ZNF598

Column: 41419_2026_9000_MOESM1_ESM.pdf-195-CDC6
Genes (36): B3GNT6, C15orf62, COPS7B, CRABP1, DTNB, ERAS, ESR1, FAM76A, GABRR2, GDA, HCRTR1, HMHB1, IGDCC3, IL9R, KAT7, LEMD2, LHFPL1, LRRN4, LSM12, RBM23, RWDD4, SCN3A, SLC25A23, SLC7A3, SMU1, SPATA31E1, SUSD5, TBX5, TNFRSF25, TOPAZ1, TRAPPC5, TWIST1, UBE2N, ZIC1, ZNF385B, ZNF710

Column: 41419_2026_9000_MOESM1_ESM.pdf-196-GPR89B
Genes (36): ADGRL1, ALOX5AP, ATOH7, C4B, CHGB, COX7C, DPY19L3, EGR2, ERFE, ERICH6, FNBP4, GALNT8, GOLGA6B, ING3, IREB2, ITGA5, MAGEC3, MAP3K19, MAS1L, METTL14, NDUFA2, NQO2, PALM2AKAP2, PIPOX, PROB1, RFX3, SAMD15, SIAH1, SLC38A6, SLFN12, SRSF11, SRSF4, TFCP2L1, UNC5D, VIP, XKR8

Column: 41419_2026_9000_MOESM1_ESM.pdf-197-PRRT1
Genes (33): ADGRD1, ATAD3C, CARD14, CARMIL3, CAVIN2, CBARP, CCDC78, CCNT1, CLN6, COQ2, CXCL10, DENND4B, DIO1, DRC8, EFCAB7, EPS8L1, FOXM1, GJD2, GLIPR2, GSDMA, ILRUN, KCNE4, KDM6B, MBOAT2, MRPL1, NIPSNAP3B, OR8D4, POLR2B, PRICKLE1, SEL1L2, SLC22A25, SPEF1, TUFM

Column: 41419_2026_9000_MOESM1_ESM.pdf-198-IFNK
Genes (34): ADAMTS9, ADGRF5, ART1, CA3, CCDC124, CCDC200, CCL21, COMMD7, E2F8, E4F1, EMP3, EPHA5, GOLGA7, HAPLN2, HS3ST2, IGF1, IPO8, MRPL23, NDUFB10, NOAZFP, OR1D5, OR51V1, OR6V1, POMC, PPA2, PRRG2, RBBP9, RBL1, RTL8B, SAT1, ZBTB39, ZKSCAN4, ZNF146, ZNF618

Column: 41419_2026_9000_MOESM1_ESM.pdf-199-ERVV-1
Genes (35): ACAP2, ADAM19, ADAR, C1orf146, CD160, CENPA, COL9A1, DNAL1, DSN1, ENKUR, ENPP2, GYPB, IDO1, KIF17, KLHL35, KLK13, LRRTM1, LTBP1, MAP3K10, MRPS2, NABP1, NRK, PCBD1, PCMTD2, PGM3, PLA2G3, SEC14L3, SIX3, SNAI3, SNRPA1, TCEA3, TMEM196, ZKSCAN8, ZNF16, ZNF558

Column: 41419_2026_9000_MOESM1_ESM.pdf-200-ANXA4
Genes (36): ASAP3, ATMIN, CFAP141, CHMP3, DUS2, GPR179, H2BC6, HEPACAM, LHCGR, MT-ND2, MTCP1, MYADM, NEDD4L, NEURL1B, OR2W3, OSGIN1, PPIC, RMDN1, RNF151, RPRD1A, S100A10, SDHAF3, SETMAR, SLC12A4, SLC5A9, SNAP91, SOD3, STX19, SULT6B1, TAF15, TMEM132C, USP20, WDR35, ZBTB2, ZFP90, ZIC2

Column: 41419_2026_9000_MOESM1_ESM.pdf-201-TMEM50A
Genes (36): ADA2, AK1, APOL5, BOLA2B, CD27, CD300C, CLEC18C, COPG2, DMC1, DTHD1, EBPL, EPHA6, ETNK1, F11, FERMT1, FIGNL1, GJD3, GPR173, MATR3, MEF2C, MMUT, NKX6-1, PER3, PHLDA2, POTEE, R3HDM1, RANBP17, RPUSD1, SEPTIN6, STRN3, TLE4, TMEM205, VWA3B, YEATS2, ZC3HC1, ZNF529

Column: 41419_2026_9000_MOESM1_ESM.pdf-202-HSPA5
Genes (35): AARSD1, ATF3, ATRN, CBX4, CFAP299, CFAP73, COA5, CRISP1, DDX3X, EMSY, FAM20C, FMOD, FOXB1, FZD5, HERC4, HSCB, HSF2BP, KCNMB2, KIRREL3, MGME1, POLR3G, PRDM5, PSMG1, PTAR1, PTPN5, RNF212, RREB1, RUSC2, SPRY2, SUGT1, TMEM168, TNFRSF21, TRAF3IP3, TRMU, ZNF646

Column: 41419_2026_9000_MOESM1_ESM.pdf-203-RBBP8
Genes (36): AP1S2, CDH13, CDKL3, CFAP97D1, CPNE9, CXCL8, DAPK2, DHRS7, DMXL1, EGFLAM, FANCM, FCHSD2, FOXI1, GASK1A, HSD17B10, HYDIN, LRTM1, MRPL18, NF2, NPIPB9, PAQR9, PLA2G7, PPP2R5E, RBM39, RDH11, RNF114, RTL6, SLC11A1, SLC6A15, SRP19, TBCA, TEKT1, TLCD5, TMEM9, YPEL4, ZNF592

Column: 41419_2026_9000_MOESM1_ESM.pdf-204-PODNL1
Genes (36): AADACL3, ACTA2, ANKMY2, ARRDC2, CAND2, CFAP74, DDRGK1, DGCR6L, FETUB, FZD3, GABRA1, H4C9, HEPH, IRF2BP1, KLHL34, LY9, MAGED2, MAN2A2, MDGA2, MYOZ1, NSF, OPHN1, OR2D3, PPP1CC, PRSS53, RAX, RBP5, RIMS3, RPL22L1, SFTPD, SLC25A10, SLC35A4, SPINK7, STEAP3, TOP6BL, ZNF17

Column: 41419_2026_9000_MOESM1_ESM.pdf-205-GPATCH8
Genes (36): ABCA3, ABHD2, BROX, CCDC71, CRACDL, CREG1, DVL2, FAM3D, GABRA4, H3C12, MAGEB2, MYT1L, OR1C1, OSBPL1A, PALB2, PCDHGB7, PRR5, QRFP, RD3, RPTOR, SCAND3, SHOX2, SLC29A4, SMIM28, SPATA20, SRGN, SRSF5, TADA1, TEKT5, TIGD4, TMEM160, UBE2B, UPB1, WDR76, ZNF358, ZSWIM5

Column: 41419_2026_9000_MOESM1_ESM.pdf-206-OR10K1
Genes (36): ABCB1, ABCC6, ACAT2, CKAP4, CLEC20A, CNTNAP2, CORO1C, DHRS13, DRC1, ELAVL1, FRMPD2, GALNT10, GRIA3, LY6G5C, MAP3K8, MROH6, MT-ND4, NDUFA11, NKAPL, PBK, PEBP4, PPP1R17, PRLHR, SLC22A3, SLC35C1, SLC4A1, SNX10, SOWAHB, STAT6, TLCD4, TSPAN31, TTC4, TULP3, UNC119, UTP23, ZNF625

Column: 41419_2026_9000_MOESM1_ESM.pdf-207-GNAI2
Genes (36): ABCB10, ACP7, ADAMTS20, AICDA, ANXA13, ASRGL1, BCL2A1, CHCHD5, COL9A3, CRELD1, DGKD, DIO2, DUSP12, FER, GADD45GIP1, GNA14, GOLGA1, H2AC12, HMX3, IL5, KCTD9, KIAA0232, KRTAP10-6, MAP4K3, MIX23, PGA5, PURB, REM1, SHC1, STRA6, SUB1, SYN2, TFAP2C, TIFA, TOMM20, ZDHHC8

Column: 41419_2026_9000_MOESM1_ESM.pdf-208-PVR
Genes (36): ACTRT3, ADCY7, C15orf40, C19orf38, CCDC40, CCDC70, DAD1, DECR1, DGCR2, DISP1, EBF3, GLIPR1L1, GNAO1, GNRH2, GYPE, H2AC13, IGF2BP2, KCNMA1, KIAA1217, LHFPL4, MN1, MPO, OSBPL5, PIK3CG, PPM1K, PPP3CB, PTBP2, SEPTIN14, SKAP1, SLC5A12, SPZ1, TARS3, TCAP, TCTN1, THEM4, WDR64

Column: 41419_2026_9000_MOESM1_ESM.pdf-209-ID3
Genes (36): AGBL5, APOA4, BBS1, CALN1, CENPS, CPA2, DEK, GEMIN2, GPR132, HAO2, HIPK1, HUS1, IFT25, IGSF23, IMPA1, LLPH, LTB4R2, NAA11, NLRC3, NPY1R, NWD1, PADI4, PCDHAC1, PF4V1, PHF20L1, RPRD2, RPS6KA1, SAMD1, SEC14L1, SH3GL1, SKIL, SLC46A3, SPINK1, ZBTB46, ZNF14, ZNF700

Column: 41419_2026_9000_MOESM1_ESM.pdf-210-PPP1R32
Genes (36): CEP70, CLMB, CRADD, CYP4V2, EOGT, EPHA7, F12, FAM50B, FKBPL, GNA12, HDIP1, HSF5, KCNAB1, KCNK6, KIF2C, KLF11, MICALL1, MTRF1, NCCRP1, NPIPA2, OCSTAMP, PABIR2, PSMA1, PVALEF, RAB3IP, SCN4B, SLC6A20, SNAPC3, SPHK2, SPNS1, STUB1, THSD7B, TIPE3, UBAP1, ZMAT5, ZNF746

Column: 41419_2026_9000_MOESM1_ESM.pdf-211-HPR
Genes (35): ARRDC1, ATG7, CALU, CCDC174, CLN5, CTSO, DPPA3, ELOB, ESPN, GCAT, GIPR, GLYATL1, HS3ST5, KIF5C, MAGEE2, MATK, MTMR4, MTRR, OR6Y1, ORC6, PATE1, PCDHB5, PLEKHA3, PPP1R14D, SH2D1B, SPAST, STK24, TCTN3, TEAD4, TMED3, TMEM147, TSPAN14, TTC17, WDR37, ZNF703

Column: 41419_2026_9000_MOESM1_ESM.pdf-212-COG3
Genes (35): ASCC2, BHLHA9, C22orf31, CBLN1, CEP78, DENND2D, ELL, FBXO3, FRMPD4, GALR3, HDAC1, JMJD7-PLA2G4B, KCND2, KRTAP10-2, LGALS2, LYNX1, MDFI, NBPF11, NCAN, NDUFAF6, NPAP1, NT5DC4, NTNG1, RHCE, SAMD3, SLC12A8, SLC25A44, SLC26A8, ST8SIA5, SUPT5H, THSD8, WDR49, ZBTB6, ZNF222, ZNF224

Column: 41419_2026_9000_MOESM1_ESM.pdf-213-BCAS2
Genes (36): ABCA9, ANKRD30B, B3GALT1, BFSP1, BTF3L4, CCDC50, CDC123, CFAP206, CIC, CLEC3A, CLEC4E, COX5B, DENND4C, ELOVL3, FANCI, GTF2H3, HPD, ISCU, KIF23, LHPP, LMNA, MCIDAS, MYH8, OR1J2, OR5AU1, PLAC1, PSMA5, PYDC1, RBP7, SEC22A, SGMS2, SRCAP, TCHP, TMEM275, TTC19, UCMA

Column: 41419_2026_9000_MOESM1_ESM.pdf-214-UBE2C
Genes (36): ANXA10, ATP2A1, BET1, CHRM2, CLIC6, DDX60, DNAH12, EFL1, FAM110C, HLA-F, KIFC2, LARP4, LRRC34, MED26, MKI67, MORC3, MOV10L1, NFYC, OR14K1, OR1D2, OR1L4, OTULINL, POLB, PRRC2C, PTPRZ1, RHBDL2, RHD, SCN10A, SLAIN2, SMC3, TFAP2B, TNNT2, UFD1, XYLT1, ZDHHC18, ZFYVE16

Column: 41419_2026_9000_MOESM1_ESM.pdf-215-LIN9
Genes (34): ALMS1, ATP13A2, C11orf87, C1orf198, CFHR3, COX15, CYP2C18, DDIT3, DMAP1, FBXO44, FGF22, KPNA6, MMS22L, MPRIP, MRPL14, MRPL41, NOXA1, OR14A2, OR2C1, PPIE, PTH2R, RBBP4, RRAGD, SLC10A6, SLC4A3, STIL, STMN1, TMEM54, TUBB6, ULBP2, UTP11, VCPIP1, ZNF814, ZNF831

Column: 41419_2026_9000_MOESM1_ESM.pdf-216-CDHR4
Genes (34): ABCA1, ADAMTSL5, ANKS1B, ANXA11, ARRB2, BCKDK, C1QTNF2, C3orf22, COA7, DNAJC18, GALNT15, GATAD1, HAUS7, HAVCR1, HSPA14, ITPKA, KSR2, LSM2, METTL21A, MMADHC, NOL8, OR1N1, PARD6B, PTPDC1, RAB25, RANBP3L, RBFOX2, RGCC, RGPD4, SULF1, SUMO1, TRAPPC3, WDR19, ZCCHC7

Column: 41419_2026_9000_MOESM1_ESM.pdf-217-STK33
Genes (36): ACAP3, ACTR5, AJUBA, ANXA7, C1orf53, CFAP20DC, CHST8, CTXND2, FAM209A, FLI1, GALNT1, GGPS1, H2AZ2, H4C1, IFT70A, LRRC8B, NAA10, NATD1, NUTM2A, OR5A1, PRRG1, SENP8, SLC44A3, SPACA9, SPIN3, TBKBP1, TMEM139, TOR3A, TSNAX, TYMS, UMAD1, YWHAQ, ZBTB9, ZFYVE28, ZNF24, ZNF385A

Column: 41419_2026_9000_MOESM1_ESM.pdf-218-EML1
Genes (36): ARPP21, ASB10, B4GALT4, CDHR2, DNASE2B, EPHB3, EPS8L2, ERICH2, GJC1, GRIN2C, IFFO2, IFNW1, IL13, LGR4, LRRC41, NDUFAF4, NUDT14, OGFR, PAPSS2, PHF3, PRELID3B, PSMD11, PYGM, QRICH2, RRP7A, SEC22C, SLC15A1, SPA17, SPR, TEX11, TMEM130, TRAF3, TRMT61B, USP7, ZFP3, ZNF117

Column: 41419_2026_9000_MOESM1_ESM.pdf-219-BATF3
Genes (36): ACTMAP, AIP, ATP6V1H, C3orf49, CARMIL2, CC2D2A, CD33, CIDEC, EFNB1, FAM228A, FIMP1, IL11RA, INHA, ITLN2, LIPG, MGMT, MT-ATP8, MT-CO3, MXRA5, NXPE2, OVOL3, PCSK4, PDE7B, RFX1, RIPK1, RRH, SBK1, SIAH3, TASOR, TMEM232, TMEM240, TMPRSS4, TNNI3K, UBR2, VAT1L, ZNF140

Column: 41419_2026_9000_MOESM1_ESM.pdf-220-UBE3C
Genes (36): AMN, APOB, C22orf15, C5, CCN3, CD79A, CLEC1B, DTX4, EGFR, FIZ1, FOXN4, GYG2, HDAC9, IL17RB, IMMP1L, KAZALD1, KCNJ6, LMAN1, LYPD5, MIGA1, MOCS1, PAX1, PAX2, PDIA6, POM121, RIMBP3B, RPEL1, SENP3, SLC14A2, TCF7L2, TIGD7, TM4SF18, TM7SF3, VWA3A, WNT11, ZNF473

Column: 41419_2026_9000_MOESM1_ESM.pdf-221-SPTB
Genes (35): ABCG4, ATP5IF1, BAMBI, BRDT, CCDC127, CNTN1, DRC2, EAF2, ERF, GPAT3, ITGAD, KDM4C, LPAR4, MYNN, NALF1, NMRK2, NPAS4, OR1K1, PCDH11Y, PRR23C, RBM17, RFPL2, RGS3, RNF145, SGMS1, SLC6A12, SMIM24, TJAP1, TMEM183A, TMEM184B, TRIM13, UQCRC2, USP21, ZBTB7A, ZER1

Column: 41419_2026_9000_MOESM1_ESM.pdf-222-NT5C
Genes (36): ACOT9, AGO3, APOBEC3H, B3GALT5, BBOF1, CBS, CDH15, CER1, CFAP61, CREB5, CTRB2, DSG3, FBXW10, KBTBD7, LPCAT3, LRRC32, NAA80, NDOR1, NIBAN3, NID2, NIT2, NPM3, PATE3, PDPN, PMP22, PPIAL4C, PRAM1, REEP6, RELA, RIMBP3C, RPA2, SH2B2, TPH2, TXN2, WFDC5, ZNF587

Column: 41419_2026_9000_MOESM1_ESM.pdf-223-LMOD1
Genes (36): ABCG2, ARPC5L, CCDC92, CDH7, CEBPD, CNNM2, CSN1S1, CSRNP3, EDEM3, HOOK3, HPN, IGFBP5, IKZF3, LAT2, LRP4, LRRC8E, MRPS7, NDST3, NELL1, NKAPD1, SACK1E, SELENOH, SEMA6A, SETX, SLIRP, SOX6, TESMIN, TMEM129, TMEM70, TTC34, TUT7, U2AF2, USP47, VEGFA, VSIG4, ZNF391

Column: 41419_2026_9000_MOESM1_ESM.pdf-224-PTX3
Genes (35): ANKRD40CL, ATCAY, ATXN1, B4GALT2, BARX2, CCL14, CHMP1A, CIMIP4, CTSE, DOCK8, EPX, FOXJ2, FSD1, GJB2, GRM4, INTS4, IRF2BPL, KIR2DL3, LOC102723451, LRRC74A, OR11L1, PCSK2, PLA2G1B, PPIP5K2, PRDM16, PROKR2, RLN1, SEZ6L2, SHPRH, SQSTM1, TBPL2, THBS2, UBN2, XXYLT1, ZNF214

Column: 41419_2026_9000_MOESM1_ESM.pdf-225-MRPL35
Genes (35): ADGB, ALDH7A1, APOE, ARHGAP9, ARSL, ATP8B4, C4orf46, CCDC33, COASY, DNAI4, DYNLT2B, INPP4A, LHX1, MTMR8, NCKAP1, OR1J4, OR51B6, PFKL, PILRA, PLOD2, POLR3C, PPARD, PPARGC1B, PUS7L, RNASE1, SCG5, SERF2, SNRNP48, SP6, SPINT2, TMEM268, TNS1, TRMT10A, UTS2R, WNT5B

Column: 41419_2026_9000_MOESM1_ESM.pdf-226-TIE1
Genes (35): ACR, ALG12, ATP5MK, CCDC148, CNN2, COA6, CPSF7, DDX4, DHRS3, DNAAF11, DNASE1L3, ERC1, ERN1, FKBP1B, GDF10, GPR87, KRABD1, MT-ND1, MYBPHL, NDUFA5, NEDD8, NOP9, NPRL3, OGFOD2, PCDHB8, PDCD5, PER1, POLR3B, RANBP6, RASSF9, RNF182, SCLT1, SENP2, TCEANC, TPCN1

Column: 41419_2026_9000_MOESM1_ESM.pdf-227-ATP1A1
Genes (35): ARAP2, ATP12A, BABAM2, BCL2, C11orf71, CCL3, CD80, CENPC, CNBP, CSNK1A1L, CYP1B1, FAT3, GFRA1, GNPAT, KATNIP, LRRC18, MAGEE1, MAT2A, NLRP2B, NTN4, PIGP, PITPNB, PLEKHM1, PPP3CC, PTGES3L, RAMAC, SERPINB8, SH2D5, SH3BGR, SLC49A4, TIMP2, TMIE, TSLIG3C, VPS28, XG

Column: 41419_2026_9000_MOESM1_ESM.pdf-228-CRYBG1
Genes (36): AQP6, C4A, CBX2, COX6B1, DMBX1, DNA2, DRAXIN, EIF3CL, EXOC2, FRMD4B, FZD9, GPBP1L1, GRIN2D, HIPK3, HMGN5, KCNC1, LRRC69, MAPKAP1, MUC22, NOTCH3, OLFML2A, PABIR3, PDGFRL, PTX4, RAB24, RALGPS1, RRM2B, SCN11A, SHROOM4, SPDYC, SPOUT1, TALDO1, TICAM1, TRAPPC2L, ZNF300, ZNF483

Column: 41419_2026_9000_MOESM1_ESM.pdf-229-CYP21A2
Genes (35): ABT1, AGPAT4, ANO1, AP1S1, B4GALT6, C2orf42, DCT, DMRTA1, FAM237B, FECH, FHDC1, GABRR3, IMP4, MAPK4, MRPL42, NAPRT, NBEA, OPN5, OR1L1, PCDH7, PGAP2, POLR2L, RSBN1L, SCD5, SETD2, SGPP1, SLC38A2, SPDYE4, SYT16, TMEM8B, TPGS1, TTC36, WDR97, ZNF790, ZWINT

Column: 41419_2026_9000_MOESM1_ESM.pdf-230-SLC2A9
Genes (36): ADA, ALPG, ARHGDIG, ARID3C, ARSF, ASS1, CANX, CAPN9, CBX8, CCDC179, CCNT2, CD40, CDKN2A, CRHBP, CUL5, DLC1, F11R, FAM117A, GON7, ITGA10, KIR2DL1, MSANTD4, PCDHGA11, PFDN6, PGP, PLA2G4D, POP7, PPP1R3C, RABGAP1L, SOX10, SSNA1, TMC8, TMEM106A, TNRC6B, ZNF19, ZNF471

Column: 41419_2026_9000_MOESM1_ESM.pdf-231-BRINP3
Genes (36): ACER3, ADAM29, ATG13, CACNG2, CD68, CEP85L, DCX, ENGASE, EXOC6B, FANCG, FBRS, FFAR1, FRYL, GID4, GPC1, GPR150, GPR52, HPS4, INPP4B, KCTD7, KLF10, KPNA4, OR9A2, PIMREG, PIP, PIWIL1, PLD2, PLGLB2, PSMD12, PTPN11, S100G, SMIM35, SRL, TBATA, TMEM132B, TNFRSF10B

Column: 41419_2026_9000_MOESM1_ESM.pdf-232-ENY2
Genes (36): ACKR2, ALLC, ANKRD17, ARID4A, C12orf57, CDK6, COL24A1, DHFR, DIMT1, DNPEP, EIF5, ETDC, FABP2, GPD1L, GPR62, HRAS, NDN, NRSN1, OR1L3, OR6K3, OSM, QRICH1, RIC3, RLN2, SEMA3D, SERPINA5, SLC25A4, SLC29A1, SLC35E1, ST3GAL6, THUMPD1, UGT8, VCL, XPO4, ZBTB20, ZMYND10

Column: 41419_2026_9000_MOESM1_ESM.pdf-233-PAOX
Genes (36): ALDH4A1, APOC3, CALM1, CCKAR, CDC25C, DENND10, DYNC2LI1, ECE1, EDIL3, FKBP11, GPR137, KIR3DL1, MDFIC2, MYL11, NTN3, OR51I1, PCDHB15, PDZD4, PHC3, PLCG2, PLIN3, POM121C, PROP1, PTAFR, RASGRP1, RGPD8, SACK1A, SAPCD1, SCGB2B2, SLC22A16, SPINK13, TRIM15, TSTD1, VAMP8, VDR, VIT

Column: 41419_2026_9000_MOESM1_ESM.pdf-234-HCRT
Genes (35): ADIG, BTN2A1, C13orf42, C4orf51, CAPN12, CARD18, CLEC4M, COPS4, EN2, FAM89B, FLYWCH1, GCC1, KCNQ3, KLHL15, KRABD3, LPAR2, MBD3L1, MBTPS1, MRPS33, NEIL2, NME5, NUB1, OR51Q1, PRPF38A, QTRT2, RASSF10, RBP4, SEC11A, SEMA4G, SGO1, SIRPA, SMARCA2, TMBIM1, WNT3, ZNF701

Column: 41419_2026_9000_MOESM1_ESM.pdf-235-WNK1
Genes (35): ADGRV1, AGPAT5, ATP10D, BDNF, CCZ1B, CFAP107, CR1L, CRYGN, DLG1, ETFA, GTF2H2, KDM2A, KRTAP5-11, LYSMD1, MAFG, MGAM2, NDUFB3, NDUFB6, NOS1, PADI6, PARD3B, PGGT1B, RIPOR1, SLC39A12, SRP68, TMCC2, TMEM225B, TMEM26, TRMT11, UBE2V2, UTP6, VSTM2L, XRRA1, ZNF420, ZNF547

Column: 41419_2026_9000_MOESM1_ESM.pdf-236-PCP4L1
Genes (36): BPIFB3, BTN1A1, CCDC137, CES2, CHD3, DGKQ, DOCK1, DPYSL4, DUSP29, FAM120B, HFM1, HNRNPL, HOXC12, HSD17B4, IRF2, KLHDC4, KLHL27, KLRG1, LSM7, MCF2L, NUDT10, PAH, PCDH11X, PCDHB9, PDLIM3, RBM46, SCAMP3, SGTA, SLC35D4, SLC47A2, SMIM43, SOHLH2, STMND1, TSPAN15, UBE2R2, UBXN2A

Column: 41419_2026_9000_MOESM1_ESM.pdf-237-BMX
Genes (36): ANKS6, ARCN1, ARHGEF12, ASF1B, ATP1B2, BOLL, CCL13, CMTM3, CREBBP, DZIP1, EPHX2, EVI5L, FAIM2, FAXC, GPR15, GSPT1, LMTK2, MST1R, MYH2, NUP42, OAZ2, PARVA, PDE1C, POTEB3, POU5F2, PRICKLE4, PROSER1, RC3H1, SLC26A4, TGFBRAP1, TNNT3, TOP3A, WAPL, WIPF1, ZNF536, ZNF582

Column: 41419_2026_9000_MOESM1_ESM.pdf-238-MMP7
Genes (36): BCL6B, BPTF, CAPN1, CDCP2, CNTN4, CRTAM, CXorf38, CYP11A1, ECM2, GABRG3, GHDC, HERC3, LCK, LYRM9, MYO3A, MYRFL, NFIX, NFKB2, NPFFR2, NRIP2, OLFML3, PCDHGB3, PRDM12, PRKACA, REDIC1, RING1, SKA2, SLC1A7, SLC25A12, SLC61A1, SYBU, SYVN1, TAF1A, TSPO2, ZNF609, ZNF678

Column: 41419_2026_9000_MOESM1_ESM.pdf-239-ATXN7L3
Genes (36): ATP1B4, BTN3A3, CENPE, DCHS2, DDX21, DEDD2, DEPDC7, ERO1B, FAM133A, FAM204A, ICMT, IFT56, KIF9, MAEL, ME3, MED15, MLST8, MSH4, NEB, NOSIP, OR11H4, PCDHB14, PTPN2, PYCR1, RAB10, RELN, RGS8, SC5D, SOD1, SUMF1, TAF9B, TRIP6, TSPAN12, USP43, WDR72, ZNF79

Column: 41419_2026_9000_MOESM1_ESM.pdf-240-CENPJ
Genes (36): AGL, ASB18, B2M, CARD9, CASP3, CCDC198, CHRAC1, CREBRF, DLX1, FAM180B, GRIN2B, ISLR2, KANK2, MPL, MRO, PANX2, PAQR8, PDX1, PHKA1, PLEKHA7, PLK3, PLPBP, SENP1, SGO2, SLC22A14, SOBP, SRM, TCF15, TMEM198, TNXB, TTC1, UMODL1, UTP20, VPS18, ZNF223, ZNF83

Column: 41419_2026_9000_MOESM1_ESM.pdf-241-NR6A1
Genes (35): ARHGEF3, ATP2A3, ATP7A, CCDC167, CD163L1, CHMP4C, COMMD10, CTTN, EIF4G3, FAM3B, FNDC1, GLUD1, IARS1, ITGA6, KCTD6, LNX1, MEIS2, MRPS10, NACC2, PDE4C, PLEKHF1, PRXL2B, PSMD6, PTPRB, SIRAL1, SLC24A2, TAFA4, TET2, TMEM59, TNFRSF13B, TRPV6, TUBA3D, VPS26C, VXN, ZNF662

Column: 41419_2026_9000_MOESM1_ESM.pdf-242-OR5C1
Genes (35): ACTA1, AGR2, AKR1D1, BBS12, C17orf100, CCDC18, CEACAM20, DERL1, DNAJC9, FFAR3, FMO1, FUT6, GDNF, GNPDA2, HHATL, HSPA12B, IDI1, KLHL28, KLK10, MT-ND4L, NDUFB7, NKAIN2, OR4D9, PACRG, PDGFD, PLPPR1, PRPF6, SASH1, SLC46A1, SUZ12, THOC6, TMEM44, WIPI2, ZDHHC5, ZNHIT6

Column: 41419_2026_9000_MOESM1_ESM.pdf-243-RPL10L
Genes (35): AGMO, ANKRD54, ANXA5, ARHGEF28, BRD3OS, CHRNA10, CUL4A, CX3CL1, DNAAF8, ELK4, ELMO1, FAM209B, HNF4A, IL17RC, LUC7L2, NME4, PAFAH1B2, PDE10A, PDSS1, PGAP1, PIK3C2A, PLAAT5, PROM2, RESF1, RNASEH1, RNF222, RYBP, SCAMP5, SLC27A1, SRA1, TBCE, TCAIM, TET1, ZBTB49, ZFP28

Column: 41419_2026_9000_MOESM1_ESM.pdf-244-ANKRD20A4P
Genes (35): ANKRD26, ANKRD7, APEX1, CASZ1, CELF1, CHST14, CISD3, DTD1, FAR2, GADD45G, GCLM, GRIN1, HSPA2, IFT57, INSM2, ITPR3, KIN, LMO3, MGAT3, MYD88, MYH7B, MYL4, NUP62, OCEL1, OR52H1, PEX5, RFESD, RRAS2, SCFD1, SETDB1, SLC31A2, SLITRK2, SYT7, TSR3, VPS13B
